Gene lists read by software from the paper's tables and supplementary files (Rummagene). Names were converted to human gene symbols, whatever the organism studied; row order is not kept.

Genes (28): ADAMTSL1, BAZ2B, C1orf198, CASP1, CCNDBP1, CLINT1, DGKZ, EYA1, GALNT5, INSL5, MEI4, MTRES1, OR1L8, OR4L1, OR52A1, OR8U1, OR8U8, OR9G4, OVCH2, PXDNL, RNLS, SAMM50, SDR39U1, SPOCK3, ST3GAL4, TCF4, VWA2, VWC2L
Column: main.nxml--Symbol
Caption: alteration of cell proliferation, we selected nine genes from the top 30 protein-coding genes (**Table 1**)  Top 30 protein coding genes displaying differential methylation by Ginsenoside Rh2 in MCF-7 cellsSAMM50CCNDBP1EYA1CASP1CARD17VWC2LPXDNLINSL5GALNT5TCF4OR4L1ADAMTSL1VWA2MEI4OR52A1OVCH2SDR39U1BAZ2BC6orf203OR9G4OR8U8OR8U1OR1L8LOC284798SPOCK3RNLSC1orf198CLINT1DGKZST3GAL4

Paper: PMC6187096
